Paper: PMC9884430
Source: Rummagene, which extracts columns of genes from supplementary tables. Genes are given as human symbols even where the study used another organism, and not in the table's order.

Column: ppa-17-249.nxml--Code
Caption: General Information of Interviewed Caregivers (n = 10)C1C2C3C4C5C6C7C8C9C10
Genes (8): C12orf57, C2, C3, C4A, C5, C6, C7, C9
